Paper: PMC4449028
Gene lists read by software from the paper's tables and supplementary files (Rummagene). Names were converted to human gene symbols, whatever the organism studied; row order is not kept.

Column: mtm201467-s1.pdf-0-Name
Caption: A general observation stemming from the flow cytometry measurements (Figures 1b and 2b and **Supplementary Figure S1a**)  Click here for additional data file
Genes (11): ATM BAX BBC3 BTG2 CDKN1A CXADR H2AX MDM2 NOXA1 PRKDC TP53
